Paper: PMC12051487
Gene lists read by software from the paper's tables and supplementary files (Rummagene). Names were converted to human gene symbols, whatever the organism studied; row order is not kept.

Column: NIHMS2069133-supplement-3.xlsx-motifs_e13-motif_name; NIHMS2069133-supplement-3.xlsx-motifs_e16-motif_name
Genes (544): TEF, NFATC4, POU6F2, SP2, FOXP2, POU2F2, PDX1, ATF3, ESX1, ZNF148, HOXC13, ZNF282, SOX12, OLIG2, SCRT1, ETV6, TGIF2LX, HOXB9, IRF9, FOXN3, MEF2A, HEY1, HOXB13, HSF4, NR1D1, MXI1, IRF4, PAX6, FOXB1, SOX2, EOMES, KLF17, FOXP3, MSX2, ZIC4, ELF2, HOXA5, FEV, HOXD9, ATF4, PITX1, ZBTB33, TFEC, ZBTB12, EN1, SPI1, YY1, NR5A1, SP4, CEBPG, ZFP57, TBX3, RFX2, POU1F1, PPARG, MEF2C, MITF, ZNF140, HIC2, GCM1, TBX2, PAX3, SOX8, ETV2, HOXD4, POU4F1, ETS1, ZKSCAN5, FOSL2, HOXA6, ZSCAN29, EGR3, FOXO6, GLI3, TP73, PBX2, HOXB8, NR1H4, ZBTB14, FLI1, ONECUT1, HNF1B, MEIS2, NFATC3, MYC, FOXH1, RAX2, GABPA, SOX4, PHOX2A, TCF7L2, BARX1, FOXE1, HES1, NEUROD2, REST, EBF1, ZIC5, JDP2, ISL2, ELK4, HES6, ZBTB18, CEBPB, RFX5, JUND, NR2F1, THAP11, IRF1, ESRRA, THRB, HOXC11, VAX1, MSC, GRHL2, POU5F1, BCL6, HOXA4, DUXA, EBF3, ZNF135, CREB3L4, MEIS1, CREM, RUNX2, POU3F4, TEAD3, SPIC, PLAG1, XBP1, NFIA, NRL, CDX1, THAP1, GATA1, TBX20, LBX2, SPDEF, ATOH7, FERD3L, FOXA2, FOXA1, CUX2, FOXO3, MEF2D, ELF5, SNAI3, ZNF341, BARX2, TFAP4, RHOXF1, NFATC2, FOXL1, SIX2, ZFP42, POU3F2, NR4A1, HES5, NEUROG2, TFEB, LMX1B, NFE2, RXRB, GCM2, USF2, DMRTA2, GATA4, PRRX1, ATF2, BSX, BHLHE23, EN2, GSC, SREBF2, FOXA3, NFYA, TBX21, MLXIPL, PRDM4, ZBTB7C, TGIF2, FOXD1, MSGN1, MAX, ZBTB6, SRF, HLF, ARNT2, PLAGL2, CREB3, MAFA, BHLHE40, DPRX, FIGLA, TCF3, HAND2, RUNX3, NEUROD1, FOXF2, RORB, ZNF682, ZNF740, RFX4, CUX1, JUN, FOXP1, FOXK1, ALX3, GLI2, MSX1, STAT1, ZNF460, FOXG1, DMRTC2, CTCFL, HOXC12, REL, KLF2, SNAI1, ZNF24, FOXO4, HOXB3, NRF1, TBR1, SCRT2, PKNOX2, ASCL1, SOX10, ZEB1, ESRRB, MYOG, MAFK, HOXC9, SOHLH2, TFAP2B, E2F7, MEOX1, GATA5, TEAD1, TFAP2C, NR1I3, TBX1, MAF, ZNF274, ZNF382, HOXB5, GLIS1, TBX4, GATA2, OLIG1, PAX5, SMAD3, HNF4A, HOXB2, IRF5, HOXA2, EHF, EMX1, ARGFX, E2F3, HOXD12, NR3C2, HEY2, INSM1, MZF1, NFYB, CREB3L1, BACH2, NR3C1, RAX, NR6A1, VEZF1, NFIC, SPIB, KLF14, NFAT5, SIX1, NHLH1, PAX4, HES7, VENTX, EVX1, PROX1, NR2C2, RFX3, ETV1, ESR2, POU3F1, HOXD13, CTCF, MLX, HSF2, HOXC8, HOXD11, MGA, TBP, NR1I2, LEF1, ZNF16, MYB, LHX1, PAX7, POU4F2, HOXA1, DBP, TP63, HNF4G, LHX2, MYCN, TBX18, ZNF75D, MYBL1, HOXA9, NFATC1, NR2F2, DUX4, JUNB, POU2F3, HINFP, ATF7, MEIS3, POU3F3, ZNF652, TEAD2, FOS, ZNF263, KLF11, SOX14, ZBTB7B, ATF6, NR4A2, TBX15, KLF6, PBX1, IRF6, SMAD5, RELB, PKNOX1, FOXC2, GATA6, HSF1, OTX2, ESR1, NFIB, LIN54, NR2C1, TBX5, NFE2L1, E2F1, MYF5, E2F4, NFYC, IRF7, NFIX, SP1, TFE3, E2F8, EGR2, MYF6, PRRX2, ZNF384, ZBTB32, TFAP2E, MAZ, POU2F1, PAX9, FOXK2, HOXB6, TGIF1, BCL6B, ZKSCAN1, IRF8, KLF13, HNF1A, MNX1, TGIF2LY, MIXL1, KLF3, BARHL1, DRGX, TCF7, NEUROG1, NFKB1, TWIST1, SOX13, TCF4, ELK3, PAX1, MYOD1, TCFL5, POU4F3, SOX21, TFAP2A, TBXT, BATF, TLX2, ZNF136, CDX2, TP53, GFI1, PROP1, RUNX1, SNAI2, YY2, LHX5, RFX7, NFIL3, CEBPD, RXRG, KLF9, PITX3, OVOL1, PBX3, HES2, ONECUT2, SOX18, E2F6, BHLHE22, ETV4, ISX, KLF4, VAX2, ERG, HOXB4, TFDP1, SREBF1, TBX19, CREB1, TFCP2, KLF16, GLIS3, MEF2B, HOXD3, SP3, NFKB2, E2F2, CEBPA, HMBOX1, LBX1, OSR1, MAFG, CDX4, UNCX, HOXB7, CEBPE, KLF15, ZIC3, KLF5, NR1D2, ZBTB7A, MAFF, GRHL1, HOXA10, FOXI1, USF1, FOXC1, CLOCK, RORC, BATF3, MTF1, GBX1, OVOL2, GBX2, MSANTD3, KLF10, PHOX2B, SOX15, HESX1, VDR, STAT3, EGR4, ZBTB26, PRDM1, HOXC4, DMRT3, ETV3, HIF1A, CENPB, RFX1, NHLH2, MNT, ZBED1, TBX6, ELF4, ZNF354C, POU6F1, ZSCAN4, ELF1, GSC2, TEAD4, POU5F1B, EVX2, ZNF143, OTX1, HOXD8, SHOX, ONECUT3, HLTF, IRF3, GMEB2, FOXD2, VSX1, OLIG3, BHLHE41, RREB1, IKZF1, OSR2, RARA, ZIC1, BARHL2, ETV5, HOXA7, LMX1A, PITX2, HOXA13, PPARD, MEOX2, ELK1, ZNF684, ZNF528, EGR1, ZNF317, FOSL1, EMX2, LHX9, ZNF449, IRF2, MYBL2, GATA3, ETS2, SOX9, HOXC10, RELA, ELF3, RORA, RBPJ, ZNF410, HOXD10, BACH1, TCF7L1, VSX2, ERF, NOTO, GLIS2

Column: NIHMS2069133-supplement-3.xlsx-motifs_p0-motif_name
Genes (367): ELF4, POU4F1, DMRT3, PROP1, CEBPB, PAX3, FOXE1, ONECUT1, MXI1, GABPA, SOX2, E2F6, EGR4, EN2, NR1D2, ZNF384, MEF2D, HOXC10, PITX1, KLF3, HOXB9, LHX2, FOXB1, SP2, SOX13, TEAD1, IRF5, HOXA5, CLOCK, HOXA13, ELF1, SOX18, CDX4, GATA6, RORB, ZNF148, MYOG, POU5F1B, POU4F3, IRF9, ZFP42, HESX1, MNX1, PBX1, SOX15, PHOX2B, FOXN3, ETV6, NRL, ZNF274, EBF3, HOXD9, ELF3, PRDM1, KLF2, EGR3, ZKSCAN5, ELK1, FOXK2, FLI1, GLI3, TBR1, RFX2, NEUROD1, RUNX2, HLTF, GATA3, SP4, CTCF, HNF1B, GRHL1, ZIC3, LMX1B, HOXA1, FOXC2, RXRG, CTCFL, ATF2, ZBTB7A, IRF3, MAFA, HOXB5, HSF2, POU5F1, HES7, YY2, SPIB, PBX3, GBX2, KLF4, HOXD12, ZNF740, FERD3L, HOXB4, PLAGL2, OSR1, EBF1, FOXP2, KLF9, OLIG3, POU2F3, TBX21, DPRX, POU1F1, DUXA, ZNF682, SOX12, RFX5, ZNF460, FOXO4, PITX2, ZNF354C, GCM2, HLF, GCM1, GATA4, FOXD2, MEF2B, ZFP57, NFIC, GFI1, ETV2, MEF2A, FOXA2, IRF1, EGR2, OLIG1, ZNF263, FOXA1, XBP1, PAX1, PHOX2A, ZNF140, NR3C1, KLF11, FOXI1, GATA2, NR6A1, TWIST1, HIF1A, MZF1, MAF, DMRTC2, SP1, ELK4, HOXB13, ZNF135, TFAP2C, BHLHE22, MYB, ASCL1, SIX2, MSANTD3, SOHLH2, HOXA4, ETS1, BHLHE23, TFEC, LHX1, ESR2, SREBF2, ZBED1, ETS2, NR3C2, E2F8, MGA, MSGN1, DBP, JUN, ATF4, TFCP2, KLF10, SP3, BARHL2, NFATC3, ZBTB26, NFKB1, HNF4G, TCFL5, E2F3, ALX3, E2F7, ZNF24, NFAT5, REL, YY1, ZBTB14, OVOL1, NR2C1, FOXP3, FOXK1, TFAP4, TBP, PAX4, NHLH1, PROX1, OVOL2, PPARD, KLF13, HOXD8, CREB3L1, HNF1A, HOXD11, NEUROG2, POU3F2, HOXD4, LIN54, BCL6, E2F2, ZNF75D, MEOX2, CENPB, SREBF1, NFYB, HEY1, SOX10, CEBPE, ZNF652, NEUROD2, ATOH7, FOXO3, EHF, ONECUT2, HOXA10, RXRB, ESR1, ETV5, ELF2, RUNX3, TFDP1, GLIS3, ERF, HOXA9, OTX1, TFAP2A, HOXB8, MAZ, BARHL1, SIX1, POU2F1, CREB3L4, NFYC, HOXC12, PDX1, ZNF449, GLIS1, ZBTB33, ZIC4, FOXC1, FOXL1, HES1, LEF1, ZNF382, ZIC1, OLIG2, HSF1, BARX1, ETV3, NR1I2, STAT1, ATF6, VENTX, FOXO6, GATA1, NR1D1, TFAP2E, TBX2, NFYA, HOXB2, TEAD4, KLF15, POU4F2, NFIL3, ELF5, GLI2, FOXP1, IRF7, IRF6, SNAI2, HOXC13, STAT3, THAP1, SOX8, PAX5, RELA, POU3F4, OSR2, NFATC1, POU3F1, DUX4, CDX2, NHLH2, HAND2, KLF16, NFATC2, ZIC5, TCF7L2, HOXA7, SCRT2, NFIA, FOXD1, KLF6, MYF5, BCL6B, PRDM4, ZNF341, KLF14, VEZF1, ZNF684, FOXG1, CEBPD, NRF1, ARGFX, MEF2C, PITX3, CEBPG, TFAP2B, RREB1, ZBTB7C, SOX21, FEV, HES5, PLAG1, HOXB7, SPI1, ONECUT3, RFX4, IRF8, POU2F2, ZBTB12, ZNF528, MYCN, NR2C2, EGR1, FOXH1, SOX14, ZKSCAN1, CEBPA, BARX2, RUNX1, INSM1, PPARG, HINFP, POU3F3, FOXA3, PAX9, TBX15, SPDEF, ELK3, PBX2, IKZF1, ETV1, CREB3, GLIS2, KLF5, NFATC4, HOXC11, ETV4, FOXF2, THRB, CDX1, HES2, NFIB, OTX2, HOXC9, TEF, HOXD13
